Source: Rummagene, which extracts columns of genes from supplementary tables. Genes are given as human symbols even where the study used another organism, and not in the table's order.

Genes (35): PSMA5, MRPS18B, PSMC6, PSMD7, PSMA4, PSMB4, MRPS21, PSMD11, NFKBIA, MRPS9, PSMD9, MRPS17, PSMD8, MRPS12, PSMA1, PSMD14, PSMD13, PSMB1, REL, MRPS22, PSMD2, PSMD12, PSMC2, PSMC3, PSMA6, MRPS27, MRPS16, PSMD10, PSMD3, MRPS25, PSMC5, MRPS34, MRPS26, RELA, PSMD4
Column: mmc4.xlsx-Table_S3_IkBa_APEX_intensities-Gene_names; mmc4.xlsx-IkBa_APEX_normalized_intensitie-Gene_names
Caption: Supplemental Table S3

Genes (1582): EWSR1, MTMR1, PAIP1, TKT, YARS1, ATP5F1C, DNAJC7, RBM26, ZNF22, EFL1, U2SURP, MRPS26, BID, NUP50, ZFR, ILKAP, AP2B1, BLVRA, SEC61B, ENAH, AGL, EEF1D, BAG2, CSRP2, EIF3C, SCML2, ERBIN, DDX1, ARF3, ZYG11B, SMG9, UFD1, CKAP5, VDAC3, EEF2, EIF3F, PRKCI, CCT8, PSMD7, CSTF3, SH3PXD2B, KNL1, POLR2B, GOLGA4, POLE, STX12, KYAT3, TRIP6, SMAD2, LMO7, GPD2, AHSA1, PAK4, PHF6, BOP1, RUVBL2, SNAP29, PSMC3, PNN, CENPC, PACSIN2, GTF3C1, DYNLT1, AHNAK, SRRT, PDLIM7, RPTOR, EIF4H, CAPN1, LAMP2, USP10, DDX41, MTARC1, LRSAM1, AKAP8, WDR43, NPM1, PGD, SBF1, TCF25, ADD1, TAB1, NSFL1C, SPAG9, ZC3H4, RPLP0, GNL3, IPO11, NHLRC2, G6PD, SLK, LRWD1, CDKN2A, DCTN4, TPX2, PPFIA1, NUCLEOLIN, WDR11, TTC28, NUDT21, KDM3B, CALM1, STIP1, DDX21, ATP2A2, NOL6, EPS15L1, CCDC50, LRRFIP1, SERPINH1, QRICH1, SF3B2, DHCR7, OBSCN, HECTD1, CEP55, HAUS3, MRPS12, SRP72, CYFIP1, DICER1, LUC7L2, RFC3, AKAP9, TACC3, DKC1, KLC1, LRRC40, RANBP10, UHRF1, ANKLE2, MPG, KPNA3, POLD2, TRA2A, DNAJA2, CLASP2, PDCD4, SRRM1, PPA1, SRC, ATAD3A, NRBP1, EPB41, PDE12, CAPNS1, LMAN2, PFAS, TBC1D9B, AHCTF1, ARL3, SAP18, RECQL, HP1BP3, WDR91, STAT5B, CACYBP, GOPC, SAFB2, TSN, TUBG1, TXLNA, EIF2B3, RPS24, SNRPA, TNPO1, GRWD1, YTHDC2, THRAP3, MRPS25, DNAJC8, ANKRD17, PANK4, U2AF2, SASS6, PSMD14, SH3GL1, SCD, CPNE1, SPEN, SGTA, LSM2, RBX1, FERMT2, LRCH3, MAGI1, SRCAP, CAD, SRP14, ADI1, LARP1, MAPRE1, TBC1D15, TXN, CAND1, SLC12A2, PIH1D1, NSUN2, MYO6, LAS1L, RPS14, IQGAP1, LAMTOR1, MRI1, BAZ1A, GPHN, LLGL1, PLEKHA5, CCAR1, PIK3C2A, COIL, CUL2, ARFGAP1, RBM28, LONP1, WDR77, COASY, CLNS1A, PEF1, MAT2A, LPP, GSTP1, LARS1, CPSF7, EIF5B, SNRPA1, UPF3B, RALY, NOB1, RPS7, SRSF11, ARFGAP3, ILK, ANP32A, COPA, LBR, SMC4, PDIA6, KCTD5, NONO, SEPTIN2, PPP2R1A, EHBP1, CAST, NAMPT, OGA, RPS21, SRRM2, GLOD4, MAP3K7, KIF21A, COPG1, CHAMP1, KTN1, YTHDF2, LARP4B, DTL, PYM1, DIAPH3, PGP, PRCC, RPS12, TFIP11, ATP5MG, ACLY, BAIAP2, IFRD2, DDX54, RRM1, UTP18, UTRN, WDR6, RBM3, SF1, EIF5, DCAF7, ENO1, RPL10, YLPM1, AP3B1, SMC3, RFC5, HLTF, ABRAXAS2, NUP153, GCN1, ZNF598, XPOT, VARS1, EEF1E1, ABCF2, GRB2, OSBPL9, GNL1, SQSTM1, SEC23A, AAAS, GFPT1, CD2AP, SMCHD1, ARID1A, CHUK, COPB1, CDC23, MACROD1, CTPS1, YBX1, RNF138, SEPTIN9, MYO1E, CNP, ZCCHC3, CHORDC1, MTDH, IRS4, ASNS, AGAP3, EDC3, DCTN3, ANXA2, RPS6KA3, RO60, RPS9, NUMB, DHX29, MAGOHB, PSME2, BAG4, MYCBP, TRIM33, MIF, CAPN2, ELP2, VPS51, GCLM, MCM6, EMD, XRCC5, ZC3HAV1L, AIMP1, DUSP3, RPS16, CELF1, ARRB2, NAA15, DIDO1, TK1, SNX27, CSTB, UNC45A, MAP4, RPA3, PPIL4, SNRPD1, AKAP8L, RAB21, TP53, ATG7, CCAR2, VPS45, SSRP1, DSG2, DNAAF5, MEPCE, DCTN1, DRG1, PPP1CA, RAB7A, NSF, STRAP, RIF1, SEPHS1, ABCD3, RPS26, CSNK2A2, COPS3, GOLGB1, EIF4E, SLC3A2, RPL36A, IFT74, AP2M1, BRAT1, TOP1, SEC13, PPP2R2A, RACK1, EHD1, PKP4, PSMF1, MCM3, CLUH, UBXN1, WDR62, PSMA7, ARHGEF7, PXN, USP47, CC2D1A, TAGLN2, XPO5, TAB2, DDX18, HTATSF1, DNTTIP2, SLC25A22, MRPS16, KIF2A, RRP1B, RPL30, AZI2, PTBP1, PPP2R5D, PFKL, PHIP, SNRPE, PIP5K1A, MKI67, XRN1, SPART, PATL1, CNBP, BABAM2, MSH3, RPS13, NOP56, IMMT, MAPK14, EEF1G, SLC25A13, NAP1L1, ZNF280C, NTMT1, NCAPD3, TMEM160, PPM1G, TSG101, GART, COPS2, NUP155, LAMTOR5, BMS1, CSK, CTNNBL1, SFXN1, DNAJC11, SAMM50, PPAN, FLNA, ZC3HAV1, NUP214, MRPS21, ATP6V1A, KIDINS220, FAM120B, WASF2, PAK2, MORC3, MATR3, CAP1, SLC25A1, TCAF1, CHEK1, DDX27, PUS1, GSTM3, NAA10, CNOT2, PHACTR4, STAM, KIF5B, PSMA1, MAPK3, C2CD5, EPRS1, WASF1, EXOC7, USP5, ZW10, MARCKS, ILF2, JPT2, PRPS1, GLRX3, RIPK1, RPRD2, TAOK2, MLF2, ESYT1, CAB39, CEP85, UBLCP1, NDUFA10, RPS17, EIF3K, LZTFL1, DYNC1H1, RPL35A, CIP2A, ATP5MF, CTNND1, PSMA4, ASCC3, RBM22, TJP2, SLC25A11, PSMD11, EIF3A, CDC20, FKBP15, FASN, PRRC2C, CARS1, EIF3L, CDC5L, SNX2, COPB2, RABEP1, SRSF4, WDR3, NR2F2, IK, DNAJC13, FAF1, PRPF8, CDC42, TUBGCP6, DYNC1I2, DDX46, GSPT1, KIF22, DOCK7, APRT, RPL3, HSPA1A, DDI2, CXADR, RBM6, RANGAP1, PRPF19, NCKAP1, NCK1, GTPBP1, RBM25, BAZ2A, RBM15, DHX15, DNAJC2, DHFR, AFDN, WDR75, REL, PDCD6IP, SUPT6H, AP1G1, KIF23, TMPO, PTPN1, MID1, DCTPP1, MYCBP2, PRPF40A, CORO1C, NSA2, TPT1, XPO1, NXF1, TPR, PLS3, DYNLL1, CTNNB1, DAZAP1, FAM114A2, KPNA2, EIF2S3, UBAP2L, SLC25A10, RAN, GSTO1, ATP6V1G1, HIP1R, MTHFD1L, TSNAX, HAUS6, MPST, OSBPL11, NT5DC1, PDCD5, PHF3, OLA1, MINK1, NUB1, STUB1, NUP133, NISCH, PSMC6, STXBP3, DHX16, ST13, PKN2, MPI, HOOK1, DDX39A, XIAP, AGFG1, RPL21, LSM3, ERC1, MSH6, PBK, PGK1, BRCC3, ALDH16A1, CAMSAP3, DHX36, EIF3H, CSNK2B, CCNJ, SUPT16H, DCAF13, PCBP1, HNRNPL, TECR, EDC4, THOC3, ACP1, DDX19A, HNRNPH1, USP7, EPB41L2, ELOC, PRKAR2A, ATP6V1B2, PARG, OBI1, RRP12, KPNA6, RPLP2, SMC1A, PAF1, PI4KA, DEK, USP16, ANXA5, ELAVL1, PCNA, TIMM50, API5, NPLOC4, RRBP1, ARHGAP35, BAZ1B, FIP1L1, TFG, PRKDC, EIF4G2, SRBD1, LSR, UBA6, RPL38, STAT1, EXOC4, NCAPG, HNRNPK, TLE3, RPRD1B, NEK9, ALDOA, EEA1, RPP30, RNF25, VTA1, PYCR2, RPL12, TTK, ERH, THUMPD3, MAPK1IP1L, TRIM28, ZNF503, MTCH2, PPAT, FTO, PREP, TBCA, NUFIP2, PRPF4, NUP98, SRSF9, RELA, TUBGCP3, NACA, RPA1, SNX5, ZC3H7A, DUT, AGO2, UBE2N, DNMT1, ALDH18A1, CSNK1E, HAT1, MYO1C, SMPD4, MSH2, SUMO1, PALLD, USP15, FRYL, MAP1B, SLC7A1, VIM, HEATR6, TCP1, PRPF38B, ELAC2, PAWR, MSI1, MDN1, ADD3, XRN2, ARL8B, PGAM5, YARS2, EGLN1, RPS28, CBL, OTUB1, PITPNB, PSMB4, SEC11A, GRN, CEP43, TBCB, NKRF, AAK1, MAP2K1, PELO, RPS11, CHMP5, PRDX5, ATP6V0D1, MARK2, INPPL1, WDR26, SNRPD3, TRIP13, PRC1, MAGED2, ADSL, RPS4X, PSMD3, KHSRP, ZC3H15, SART1, BAIAP2L1, WRNIP1, GNB1L, PMVK, NELFA, CHD4, DOHH, GTPBP4, PRKRA, SNRNP200, TOLLIP, BCAR1, PM20D2, NVL, GIGYF2, MARCKSL1, ARHGEF2, IPO5, PRMT1, EIF2AK2, KIF11, TRMT10C, RHOA, LTA4H, ITGB1, PSMC2, POP1, VBP1, SMC2, ACTN4, ANAPC7, BIRC6, TMX1, ITCH, EPS15, FARSB, SEC16A, RCC2, SRP68, ARPC3, VCPIP1, REPS1, KMT2A, RANBP2, MPP1, DIS3, LRRC59, SACM1L, AP3D1, VCP, KCNAB2, MYL6, RNPEP, PRMT3, SRGAP2, GMPS, ETF1, RPL15, ANXA6, POLR2L, TFRC, CAMK1, GLO1, SFXN4, THOP1, TFCP2, SRPRA, UPF1, UBXN4, STK26, ZNF512, PRPF6, UTP14A, PPP1R12A, EXOC8, TRIP12, RAB3GAP1, MRE11, KPNB1, PSMD9, BCCIP, TUFM, UBE2M, PRIM1, CUL4B, CRNKL1, NFX1, RTCB, PSMD4, FBXO30, HSPBP1, CDV3, DHRS7B, CAMK2G, RPL37A, SMG7, EIF4B, EIF4EBP1, UBE2L3, CCT4, CTBP2, NUDT5, GAR1, RANBP3, TARBP1, SKIC3, EIF4A1, PCNT, KARS1, SNRNP70, WBP2, METAP1, PTK2, SF3A3, SNTB2, ARIH2, SEC31A, SF3B1, EIF3G, SUGP2, EIF3D, GLYR1, RAB1B, NME2, DIMT1, NECTIN2, PPP5C, ELP1, PRKAG1, BCL2L13, MCMBP, NFXL1, LANCL1, TMT1A, SRSF3, OGT, FHL1, PCMT1, ABCF1, LIMD1, CNOT3, PAFAH1B1, ANXA7, IQSEC1, UBAP2, AARS1, ADNP, ZYX, MRPS17, NUDC, GAPVD1, DLG1, HELLS, RPL14, MKRN2, RBMS1, RAB11A, DDX47, PDCD2L, RNF5, ZPR1, FOXC1, NOAZFP, SMARCA5, POLR1C, ZNF622, DHX38, SNAP23, RPL10A, STOML2, OCRL, TRIM25, XPO7, SHTN1, PDLIM1, PKM, BZW1, SPDL1, OSBP, ZNF428, DHX9, HNRNPD, PA2G4, AAR2, PFN1, BCR, IGBP1, ACOT7, TUT7, PPP2CA, NAA40, ARL1, SF3A1, UBE2O, HNRNPUL2, SPTLC1, RNH1, HSPA9, NRDC, SNRPB, ALYREF, CSNK1A1, NOP2, GTF3C3, CTNNA1, GNPDA1, VPS35, AFG2B, RSU1, TP53BP1, RAPGEF6, CSE1L, CALD1, IFT46, DCUN1D5, CAMSAP2, NDC80, CHCHD3, SNW1, EIF3B, MRPS34, WDR33, PSMD13, CMTR1, LASP1, DNAJA1, RAE1, PES1, CTTN, AK2, ARHGDIA, GLUL, ZC3H14, BUB1B, BRIX1, POLR2A, FUS, DDB1, CARHSP1, NUP88, IRAK1, DCP1A, DYRK1A, LSM1, AIMP2, SRSF1, TNPO3, ARAF, PLCG1, HPRT1, MYH9, PSME3, VRK1, LIMA1, MCTS1, CCDC6, BPNT1, HDLBP, PPP1R8, UBE3C, MYO1D, LAMP3, MTA2, UMPS, WDR44, GTF3C5, SLC16A1, ACBD3, TMEM43, RPS18, TTC1, PSMD12, TKFC, BAG6, TRMT1L, UNK, TBC1D4, MBOAT7, SYAP1, RARS1, RPN1, TIPRL, WDCP, PAICS, SNX18, RPS29, HSPA12A, UQCRC2, SPTBN1, RUFY1, VCL, NTPCR, SRP9, COPE, PRKAA1, TIAL1, SCRIB, MAP7D3, TWF2, PPIG, CPNE3, IST1, RPS27, EIF2S2, NUP93, DHX30, SUGT1, MTAP, RNF2, TOP3B, GDI2, PEBP1, TLN1, GALK1, RAB5C, TAX1BP3, PSMG1, NIPSNAP2, ZNRD2, CSTF2, RFC4, DIAPH1, NIF3L1, COMT, GSR, TBL2, PPP4R1, ATIC, TTC4, FOXK1, ABCE1, IPO9, FSCN1, FLII, TRAF2, LRBA, JUN, MTHFD1, ATXN2L, FXR2, UBE3A, ATP1A1, SLC4A1AP, LOC102724594, APEH, NCAPG2, TRA2B, AKR1A1, DNM1L, FKBP4, TRAFD1, RPS15A, GPX1, TP53BP2, UBR4, AP2A2, PSMB1, FBL, KIF4A, SRSF2, STT3A, GCA, DVL2, KEAP1, DYNC1LI1, NBR1, TPI1, ZNF24, PSMA6, MCM4, NOP58, ATG3, RPAP3, PTRH2, SPTAN1, PALS1, PSAT1, IARS1, MRPS22, ANP32E, PARP1, NARS1, ARCN1, DARS1, PDCD11, UPF2, SEC23IP, WARS1, CCT2, AHCY, CORO7, STAT3, YTHDC1, SCAF11, TPM4, PTPN23, CLTC, OAT, WNK1, CDKAL1, ZNF326, RPL7L1, OTUD4, NCSTN, PDS5B, SENP3, CTCF, PGAM1, RPL23, AKAP12, CIRBP, SLC27A4, EIF4G1, EEF1A1, NAF1, AP3M1, TNRC6B, PTGES3, CSNK2A1, CARM1, UTP11, FKBP1A, OSBPL8, PDLIM5, GTF2I, FNDC3A, PPP1R2, UCHL1, CFL1, SF3B3, BUB3, NBAS, TARS1, TASOR, PRKAR1A, EIF3M, CDC27, SAAL1, HSP90B1, STAU1, SART3, EIF2B1, SH3GLB1, VPS18, KIF14, PLIN3, IPO4, UBA5, SCFD1, PITHD1, UFL1, GIT1, CCT3, PFN2, HACD3, EIF2S1, RABGEF1, CLTA, PHPT1, HUWE1, AP3S1, POLR2C, PGM3, EZR, SNX9, NMD3, TXNRD1, RBM4, RIOK1, LATS1, CBX3, TTLL12, RUVBL1, CHERP, EIF1AX, PARK7, NDE1, FAM50A, AIP, CEP170, TBCE, CLIC1, DDX42, HEATR3, SYNCRIP, EIF5A, USO1, RBM8A, APPL1, GNAS, ANKFY1, TXLNG, TES, ECPAS, ADRM1, TARDBP, ANK3, PLAA, RPS20, HGS, FHOD1, SRPRB, PPP6R3, TTF2, ANLN, FAM120A, ZNF207, CKB, SLC1A5, WAPL, CNOT12, PUM1, PSMC5, ATP2B1, SND1, TOR1AIP1, ACTR3, RALA, PTPRF, EIF3J, CAPRIN1, SEC61A1, USP19, MCM2, SCAMP3, IGF2BP1, STAG2, ATP6V1H, CCT6A, MT-CO2, RNF114, SRSF7, TCOF1, SRM, RPS3A, RAD50, SSR3, THEM6, ZRANB2, TMEM33, SNRPF, SLC25A5, LSM14B, NUP107, PABPC1, DPM1, LRPPRC, HDGF, PSME1, ROCK1, YWHAE, NASP, CPSF6, AASDHPPT, DDX20, MCM5, SBDS, PBDC1, PIN1, HSD17B12, RTCA, HDAC2, APC, PSMD10, LMNB1, PRMT5, TTC27, RBM39, ZC3HC1, NUP85, GSK3A, HNRNPA2B1, HCCS, NUP205, LDHA, UTP6, IMPDH2, CPSF3, NUP188, DDX24, PIAS1, NCLN, PHGDH, SNCA, RBM12, RPS6, SLC4A7, DHX40, ILF3, CENPF, IPO7, CANX, DFFA, GEMIN5, MCM7, PDHB, RNF214, RPL18A, ACSL3, NUMA1, CAPZA1, SMARCA4, EIF3I, GFM1, PLK1, PEPD, COTL1, NUP62, GBE1, RPSA, AKAP1, CUL1, DBNL, CRKL, TBC1D13, GATAD2B, MOV10, GEMIN4, POGZ, RPS6KB1, HMOX2, RBM10, WDR36, GAB1, HELZ, USP9X, RBBP7, GAK, UBA1, VPS26A, RPS25, IKBKG, COMMD2, ADSS2, SNU13, ERCC6L, EXOC1, G3BP1, SLC25A3, PSMD2, RPA2, THAP11, CDK1, RAPH1, KIF1A, FEN1, NFKB2, MRPS18B, BCOR, PRPSAP2, GTF3C4, UBQLN1, PATJ, CCT7, METTL13, SEPTIN7, XRCC6, NCKIPSD, SF3B6, DDX6, NFKBIA, EIF3E, WDR1, PTPN11, ACTR1A, TOMM22, CPSF1, CNOT1, ZCCHC8, DNAJB1, ITPA, SUMO2, GRIPAP1, PDCD6, SNX12, PNO1, ACIN1, PPP6C, TSC22D3, HK1, PDLIM3, OCLN, MRPS9, EXOSC10, TJP1, POLA1, DBR1, LMNA, PICALM, LGALS3, HCFC1, CNN3, MTPN, ACTG1, USP14, RAD23B, SUPT5H, PRPF31, PSMA5, SMARCC1, LRRC47, HEATR1, LIG3, SRPK1, LUC7L3, SEC22B, POLDIP3, HINT1, MTREX, HLA-C, MACROH2A1, SNX6, CAPZB, AMOT, BAG3, NUP160, NMT1, RPL5, SNRPD2, MYBBP1A, SLC25A24, PEX5, RPAP2, ATXN10, PYGL, DBN1, CIAPIN1, FARSA, POLA2, UCK2, UTP4, CDC37, MRPS27, SEC24C, NPEPPS, RAD21, GTF2H2, NOSIP, KIFBP, DNAJC10, NCAPD2, MIA3, PPP1R14B, AURKB, DPY30, SHOC2, LSM4, CSDE1, PRDX1, NFKB1, LSM12, HSP90AA1, THOC2, COPS6, HBS1L, PCM1, TOP2B, SCYL1, DCTN2, IDH3B, SAMHD1, NCAPH, EIF2A, SERBP1, NUP210, CDH2, GEMIN2, GMDS, ARIH1, DNAJC9, HSPB1, ACTR2, AUP1, CRK, MDC1, SMARCAD1, TSLIG3A, RACGAP1, PRDX6, EML4, CKAP2, PUF60, DNM2, USP24, PTPN13, KHDRBS1, MPRIP, HSPH1, SKP1, ARHGAP21, RPL17, ADAR, ATXN2, HAUS8, SNRPG, TOM1, SLTM, DUSP9, HMGB1, SRI, RPL36, DDX3X, RFC2, KCTD12, GPS1, ASCC2, ABI1, INPP4A, DPYSL2, FTSJ3, VDAC2, SEC24B, TRIM65, ELP3, PLEC, DRG2, RPL13A, ISYNA1, NAT10, AGTRAP, GNB2, CLINT1, TUBGCP2, DENR, NACC1, MMS19, GLMN
Column: mmc3.xlsx-IKBA_p62_Volcano_Plot-GENE
Caption: Supplemental Table S2

Paper: PMC9947424
